Gene lists read by software from the paper's tables and supplementary files (Rummagene). Names were converted to human gene symbols, whatever the organism studied; row order is not kept.

Genes (6): BGLAP, IBSP, NANOG, POU5F1, RUNX2, SPP1
Column: stem0032-0279-sd1.docx-0-GENE

Paper: PMC3963447
